Gene lists read by software from the paper's tables and supplementary files (Rummagene). Names were converted to human gene symbols, whatever the organism studied; row order is not kept.

Genes (7): AMBP, ECM1, ITIH1, ITIH2, ITIH3, ITIH4, ITIH5
Column: JCLA-36-e24622.nxml--Gene_name
Caption: the MaxQuant human database with a false discovery rate (FDR) set at 0.01 (Table **3**)  The identified proteins of Inter‐alpha‐trypsin inhibitor (ITI) family for SLE disease activity and lupus nephritis (LN)FCITIH3ITIH2ITIH1ECM1ITIH4AMBPITIH5

Paper: PMC9459346
